Paper: PMC12793737
Gene lists read by software from the paper's tables and supplementary files (Rummagene). Names were converted to human gene symbols, whatever the organism studied; row order is not kept.

Column: main.nxml-Table_1-Genes
Genes (11): DNMT3A CDC25C DNMT3B PRKAG2 ATM NOX4 CDKN2A GAPDH CHEK1 CHEK2 DNMT1
